Gene lists read by software from the paper's tables and supplementary files (Rummagene). Names were converted to human gene symbols, whatever the organism studied; row order is not kept.

Genes (9): ABCA7, BIN1, CD2AP, CD33, CLU, CR1, EPHA1, MS4A6A, PICALM
Column: ACEL-18-e12964-s001.docx-0-Closest_gene
Caption: containing at least two CGSes showed little evidence of inflation (λ = 1.099, Figure **S1**)  Click here for additional data file

Genes (5): APOE, BIN1, MS4A4A, MS4A6A, PICALM
Column: ACEL-18-e12964-s001.docx-3-Supplementary_Table_4_Comparisons_between_CGS_and_non-CGS_in_each_top_AD-associated_window_in_the_discovery_stage_3; ACEL-18-e12964-s001.docx-6-Supplementary_Table_7_Conditional_analysis_of_the_dosage_effect_of_CGS_on_AD_risk_adjusted_for_the_top_GWAS_SNP_in_the_region_3; ACEL-18-e12964.nxml--Gene
Caption: containing at least two CGSes showed little evidence of inflation (λ = 1.099, Figure **S1**)  Click here for additional data file

Genes (31): ABRA, AP5M1, ASAH2B, CIBAR1, CNTNAP5, COPS5, DRICH1, ERP44, ERVMER34-1, ETHE1, GCOM1, GPANK1, GTF3C5, HEMK1, KMT5C, KPNA2, MED7, PLIN4, RASA4, RASA4B, SP9, STAP2, STK24, SYNGR4, TEX29, THNSL2, TMEM150A, UPK3BL1, USP44, UTP4, ZNF510
Column: ACEL-18-e12964-s001.docx-4-Supplementary_Table_5_Genes_showing_nominal_association_with_DNA_methylation_level_of_cg14750746_in_brain_P_0_005_3
Caption: containing at least two CGSes showed little evidence of inflation (λ = 1.099, Figure **S1**)  Click here for additional data file

Paper: PMC6612647
